Paper: PMC12798733
Source: Rummagene, which extracts columns of genes from supplementary tables. Genes are given as human symbols even where the study used another organism, and not in the table's order.

Column: NIHMS2126964-supplement-Supple__file_7_-_Inflammation_gene_list.xlsx-Inflammatory_gene_list-Inflammatory_related_genes
Genes (1369): CTSZ, TTC3, SLC2A3, FKBP1B, TECPR1, LAG3, GLA, CCR7, CCL3, YIPF7, ADH5, ELL2, TRIM62, PLEKHM2, IL3RA, IVNS1ABP, SLC1A5, EID1, TRPS1, GCH1, CST7, LILRB3, SH3PXD2B, MPP1, RAI14, ACOD1, TRMT5, CTNNA1, GAA, CD84, CHST7, DHCR24, HSPD1, CLEC7A, EVI2A, METTL3, KIAA1217, USP30, MTPN, CD83, TPCN2, TOP2A, RPS9, CDK18, RHOF, SETBP1, ACTR3, EEF2K, RAB3IL1, OSTM1, GLB1, FCHSD2, GGA2, PRDX3, PPM1F, TIPE1, PHLDA1, SDF2L1, MNDA, PHF11, CCNB1, SALL1, ANPEP, GSN, ABCC3, SLC35E4, SYNGR1, ZFHX3, HIGD1A, ACACA, ATP6V0C, TRAF5, TMEM164, FKBP9, SLC27A1, SLC39A12, GPR84, RELL1, FGF1, CCDC28B, SERPINE2, SESTD1, BCL3, DUSP5, ADAP2, IARS2, PNP, CITED2, RHOBTB1, USP21, DACT1, STT3B, F13A1, TRPC4, TREM2, ATP1A3, F2R, DDOST, CH25H, PADI3, CD244, PDGFC, ASB10, CACNB4, TPI1, SSR3, CHST10, COX6C, TSC22D1, IER5L, NUF2, DKK2, TMEM163, ARMC3, REEP3, P2RX4, IDI1, STK4, S100A1, SERPINF1, CLTC, CSNK2B, EIF2S1, PITPNA, FUCA1, GARNL3, ACVR2B, ATP8A2, WASF2, COX4I1, GABBR1, TLR2, ARID3A, RPS11, NCAPG2, P4HB, NRBF2, CAMK2N1, C1QTNF12, GPR183, CHST2, LDLR, ARRDC4, H1-2, TYROBP, NBEAL2, IFNG, TMED10, TCEAL9, INTS6L, SESN1, SARAF, PLP2, NEIL3, ARL11, CFP, LGMN, ADARB1, MTHFD2, SERPINE1, LGALS3, METRNL, TUSC1, SCAMP5, SLC45A4, TBC1D4, MRC1, GLUL, GAL3ST4, RFTN1, HACD4, DHFR, DAB2, HIGD2A, SRGN, SLC25A25, FGR, COL27A1, ENO1, IL7R, ARHGAP12, ARPC5, SNRPD2, PRDX6, BIN1, LRRFIP1, WEE1, TIMP2, ELMO1, IFITM3, SAMD9L, BTG2, AXL, ATP6V1C1, CD86, LAMC1, RGS16, EFEMP2, ARHGAP4, ST8SIA4, TTC7A, FLCN, BBS10, PDK3, RLF, MAN1C1, PHGDH, MGAT4A, KIF1A, SLC16A3, LHFPL2, BMP2K, LGALS1, TRIB3, ASB15, TMEM39A, ARHGEF7, TMEM123, MCM3, RPL8, DTL, RPL37A, CCNA2, ITGAL, TLN1, LRRC58, VPS35, EFNB1, CHMP2A, HLF, BTBD3, ST8SIA1, STARD3, ACP3, NR1D1, SPP1, AP2B1, PDXK, TNFSF9, CBX7, OTUD1, GAS2L3, CALM1, TGM2, APOLD1, PEBP1, NDST1, GDF9, MARCKS, MMP12, SLC36A2, SLC25A37, SLC13A3, LST1, KHDRBS3, WSB2, PNPLA7, APLP2, CACNB2, SLC46A1, PRR5L, PPFIBP1, HAAO, DDIT4, ADAM8, FAM162A, PLXNC1, QPCT, ADORA1, PAICS, XYLT1, H2AX, EEF1B2, RNF149, CSPG4, AGPAT4, SRGAP2, CD14, NRIP1, HCK, OTULINL, GGTA1, GALC, ACY1, PLBD2, ERGIC3, NPL, SAMD4B, ERCC6, GNAI3, MAN2B2, ARHGAP24, PTCHD1, LIN54, CENPE, TXNIP, ANGPTL7, CSMD3, LAMP1, TM6SF1, WIF1, LYST, ITM2C, MPEG1, GGT5, UBE2L3, ARHGAP26, DPY19L3, XPR1, IL12B, MS4A4A, MX1, GRN, PDCD6, NRSN1, BCL6, PRICKLE1, ISOC1, CTSD, SH3BGRL, ATP1B3, B4GALT4, P3H2, SNTB2, CREB3L2, IGSF6, LRRC14B, STAB1, MRPL13, OS9, NME1, LIFR, C1GALT1C1, PRR11, GOLPH3, RRAD, LEPROTL1, MAGED1, FCGR1A, ITGB1BP1, PKIB, MRPS2, EPN2, CXCL16, CSF1R, DNASE1L1, TSPAN18, SCARB1, ALCAM, ECHS1, CCT3, CTNND2, KYNU, INPP5D, GAS7, MYO10, UPK1B, VPS26C, TXNDC16, VSIG8, CRIP1, TPD52, DTX3, NR4A3, NIBAN2, PID1, P3H3, BSG, RASGEF1A, CDC42SE2, IFITM2, SASH1, CD48, ATP6V1A, SIAE, SLC2A6, CYFIP2, PLXNA2, CLU, SERINC3, VPS18, FGD2, CITED4, ATG12, NUCKS1, ACTR3B, TMED3, SPARC, PRDM1, CCDC18, PAPOLG, RTP4, GLRX, EEF2, FMN1, KLF7, NLRC3, FRMD4B, FAM20C, MLXIPL, ZFP90, MVD, CASP8, CAPG, CD5, PPP3R1, AOAH, FLT1, ATG9A, CD300LF, ARIH2, ABCF2, OXCT1, CSTB, APBB2, OLR1, CD63, OSM, PGK1, TPM4, DPYS, TMEM205, ANXA4, CD274, SCD5, CCRL2, ADAM17, YDJC, BAIAP2L2, EXOSC2, FBXL16, FBXW11, IRAK3, RPSA, QTGAL, TMEM202, CYTH4, TLE3, GHITM, IQGAP1, NAV3, SLCO2B1, TNFSF8, TIGD4, GATAD1, H1-3, TIPARP, EEPD1, TSPAN17, CD69, CD3D, GATM, CD300LB, NFAM1, ATF5, HTATIP2, CPD, NUMB, LDLRAD3, TMEM63A, PROX2, TGFBI, PLD4, DNAJB14, CPEB1, EIF3F, ANXA2, IL2RG, TMEM170B, CAMKK1, LILRB4, SHE, TTYH2, IL1R1, ID3, LYZL4, PLEKHH1, SLC66A2, LDHB, MIB1, CAT, HECTD2, NOCT, SCAMP2, CDKN2A, GNPTAB, ABI1, IFNGR1, MIPOL1, STING1, CRLF2, LMNA, FLNA, SULT1A1, BST2, SLC23A2, KCTD6, MAPKAPK2, NLRP3, GPNMB, TOMM70, VPS29, TCAP, SLC40A1, PSEN2, PRKG1, CHST11, IL18BP, MEGF9, UQCRFS1, EGLN3, CNDP2, ST8SIA6, RASSF3, SERF1A, PLEK, FABP5, ISG15, MMD, SOD2, ATAD2, ARHGAP22, PRNP, MAF, RRAGC, GADD45A, CADM1, ZFP36L2, SEMA4B, ELOVL7, MAFF, MTMR11, EIF6, TRPM1, SNN, GPX4, PLD3, RAMP3, ACTB, SDC3, MAP2K3, LYPLAL1, RNPC3, CENPF, STIL, TLK1, STARD4, NUDT4, LONRF3, B4GALT5, HDAC9, GALNT7, MAX, RPL6, COLEC12, ATG16L2, UAP1L1, CST3, MRGPRE, PVR, NUDT19, AKT3, OSBPL8, PERP, TNS3, PRR18, RSAD2, CISH, ADAM9, SLC25A19, LANCL2, DOK3, TLR5, SLCO4A1, CLDN12, ANXA5, NSF, SDCBP, USP9X, MANBA, CYSLTR1, RACGAP1, VAT1, GTF3C4, PDCD1, SLC31A1, SCPEP1, RFTN2, PHYHD1, TGFBR1, ADI1, CPNE3, RCE1, PMEPA1, ADD3, SULF2, SMYD2, CLEC2D, PIK3R1, USP2, FGF13, NPNT, EIF4EBP1, GAPDH, CCDC50, CALM3, CD44, RPS5, PSAT1, RPS10, COPA, UNC5A, PPT1, CCL8, ENTPD1, RASD2, CD79B, GIMAP6, CCNG1, RSBN1, LMBRD2, GMFB, MPI, FEZ2, USE1, TAMALIN, MED8, HEY1, ITM2B, CHPT1, KIF14, COX17, IL23A, E2F1, PRKCA, GBA1, ALOX5AP, ETV5, ATP6V0E2, GPR132, COX6A2, UNC13B, CS, ITGB1, COL9A2, LPL, PFKL, PDE4B, SAMD8, RHOC, BRCA1, NRP2, LEFTY1, NR4A2, GTF2H2, ARPC2, RHOB, ALDOA, CCK, VDAC2, FNDC3A, LAP3, BST1, SLC25A13, IL1B, TBC1D16, RBM5, SLC44A1, NGEF, RAP2B, FKBP1A, TMEM44, ATP6V1G1, GCNT2, RAP2A, PLAU, PTGS1, GKN1, NBL1, QPRT, NAP1L1, SNPH, CCR5, FABP3, JUN, SELENOP, REPS2, RACK1, MS4A7, EEF1A1, MRPS21, CLN6, CEP68, CD93, SPG21, WIPF1, CAMKV, CXCL14, OLA1, ITGB2, ATP6V1D, ATOX1, HSD17B12, PDLIM4, GPD2, IDH1, RPS6KA1, ATP6V1B2, RPL36AL, PHLDB1, BANK1, FNIP1, CD33, PYGL, SH3YL1, RPS26, CTSS, FNDC4, CYTIP, PIM3, EEA1, TMBIM1, TNIP2, VAMP1, AVPI1, QPCTL, STARD8, VPS37B, HELZ, NES, SRPK2, PWP2, CGN, CYP51A1, ABI2, CRYBA4, CLDN11, LTC4S, HTRA1, LRRC3, BUD31, ABHD15, RAPGEF5, ABL1, SASH3, SNTA1, TJP1, FUNDC2, CORO1C, TCF4, IL12RB2, CREG2, VEGFA, USP18, MAN2A1, LGALS3BP, FOXN2, M6PR, COQ7, ANKRD33B, FTH1, ATXN10, RGS10, ITGA5, ASB11, DNASE2, GUSB, ADGRG1, DYNLT3, USP12, OSBPL3, KLHL6, GCA, HGF, CNN3, ALG10B, SMC4, ADAMTS1, TMEM52, AHCYL1, FDPS, ARMC2, AREG, PON3, CSNK1G3, LOX, SQOR, ANGPTL4, DPP7, KIF5B, ODC1, RELB, MAML1, IL6R, KLF2, DDHD1, SOX4, BCAN, TMSB4X, DDX31, ST14, ATP8A1, SMARCA5, IL1A, CRTAP, SLC15A3, AEBP2, ANKRD37, FYN, DTNBP1, GALK2, BNIP3, RGS14, ABCA1, TPST2, SGSH, THBS1, GRAMD1A, FXYD6, TGFBR2, NSMCE2, GOT1, PF4, TMEM65, SRXN1, MVP, PDGFA, IL16, GLIPR1, PTGS2, TMEM86A, CACNA1D, CSF2RA, EPS8, FXYD5, TNFAIP2, PLEKHA1, ITPKB, CHST8, EYA4, GPR162, ELOVL5, SMPDL3A, UAP1, SIVA1, DHCR7, SLC35A4, AIG1, ARHGAP45, CPT1A, GTF2H1, SLC36A4, KCNK6, GIMAP1, CDKN1A, PIGA, RXRG, KIF15, GRAP, NAB2, GPX3, UBC, LRRC59, MARCHF8, VPS13C, TEF, RPS15, SPEG, TSPO, SURF4, PRDX4, SNX3, IL10RA, ETV4, LRBA, SGMS1, CHD9, GHR, SDC4, SCRT1, BCL2, ZFAND2A, PSME1, GRAMD1B, CEBPD, C1QBP, ITGA9, PPP1R3F, LUZP1, RGS1, DYRK4, TES, ZWILCH, GP9, TANC2, MEOX1, APOC1, IFIT3, PKP2, CTSA, RNASEH2B, DOCK10, CMTM3, ETS1, MYO5A, HSPA9, RUNX3, ST3GAL5, RPL22, FNDC3B, TUBA1A, TMEM51, RPS3, SOAT1, ITPRIP, LDHA, GNA15, RASGRP4, PLK2, IER2, ZBTB16, CHSY1, CHST3, RSPO1, TRPM6, CCNY, IER3, GPR137B, ALKBH2, APOC4, ARRB1, GEM, PFN1, TNFAIP8, MOCOS, SGCB, MIF, TSC22D3, FBLIM1, HBEGF, MSN, ZDHHC21, KLF3, PFN2, ASNS, ABCD2, NCEH1, GAB1, ZSCAN2, MFNG, GCN1, ERO1A, PIGS, CCL24, MYO1E, PACSIN1, UCK2, HIVEP2, PROCR, ARL5C, ACTG1, NEXN, COLGALT1, SREBF2, SLC66A3, EML2, GOLM1, GRIFIN, CARD11, HIKESHI, DEGS1, ZBP1, SNAP29, SLC26A11, EPRS1, ATG7, CD52, PSMD2, ETS2, VAMP3, ZMAT3, PLCL2, CLEC1A, SIPA1, TPPP, CCNB2, GRK2, DHX32, STK3, LFNG, SLC1A3, RGS11, ADSS1, RPS25, SOX7, RALGPS2, STAMBPL1, ACOT1, HACD2, MALT1, DGKZ, PGAM1, EIF4B, RAB34, CXCL2, LRFN4, DOCK4, MDFIC, CDS1, UNC93B1, SSR4, GNG12, VIM, ACAA2, MAPK3, MAPKAPK3, CYBB, BHLHE40, NOD2, NTN3, CCDC125, GRHL1, IL1RN, DGKH, SIL1, SOD1, CX3CR1, CALR, RASSF1, PLIN2, SOCS6, TSPAN13, PRKAR1A, PRCP, SLC6A6, SEPTIN4, FAM110D, CD74, MANSC1, EGR2, PMVK, IRF4, ASB2, SLC2A1, PLD1, NENF, CPEB4, NFKB2, DERA, SIGLEC5, EFR3B, GPR65, FRMD4A, EAF1, CACNA1A, YWHAG, PSMD10, SIK1, P2RY2, P2RY12, RUSC2, BMF, NUP88, IMPDH1, MKNK2, HCST, SLC30A1, OGDH, GFM2, APOC2, API5, ITGA4, RPS14, EPHX1, NDUFA12, ROPN1L, MAMDC2, KCNJ2, ALDH3B1, NEK7, FOSL2, SKAP1, RAMP1, RPL36A, RANBP2, RPL32, MEX3C, SELENOM, STX3, TMEM178A, PBXIP1, SYNE2, YBX1, PAF1, HTRA3, H1-4, HPS3, PRKX, FEM1B, CLEC10A, CXCL10, IFIT2, COX6A1, SSH2, ENG, HMGCS1, CREM, HCCS, BRI3BP, CAPNS1, HSPA1A, RTN1, KIF11, IQGAP3, HEXA, SLC25A4, MCOLN2, CLIC4, MYC, B2M, PLEKHB2, PLAUR, PTGER4, NCAPH, TUBB, CKB, LMNB1, CXCR4, CTSE, SERINC1, CLCN7, SQLE, INF2, PIGQ, SUMO1, RPL23, LGI2, ATP5F1B, TMEM119, GRAMD2B, ARIH1, MBD2, ECSCR, ADGRE1, PRDX5, C3AR1, PRKAB1, PPM1J, PGM2, ADRB2, NMB, CCNI, SLC5A10, CD34, PPP1R3C, CD68, ADIPOR1, PMAIP1, JMJD6, ADM, SLA, VKORC1, CTSL, MOSPD2, SERPINB9, DCAF1, DBP, LITAF, COL9A3, PLPP1, CSF1, JAG1, GPHA2, TMEM204, COX5B, CD22, MBOAT1, ITGAX, ABCG1, TCP1, LCK, IMPACT, CYBA, NRP1, JOSD1, NAV1, TMEM37, LRPAP1, TSPAN14, NDUFA1, SRI, FUCA2, RFX5, TXNDC5, ADA, PHLDA3, DOT1L, IGFBP6, CD28, MICAL2, KCNK12, IGF2R, ABCC5, PRR15, RPL15, TXNRD1, ARHGEF10L, NAB1, MYL6, CIB1, ENPP1, DUSP7, TMCO4, AKAP5, PELO, GM2A, PDE2A, PLXNA4, NID2, APOE, EHD1, MARCKSL1, COX7A2L, OASL, LEPROT, F3, ZFP91, CTSB, KLF10, IFI30, CLN5, SLC2A5, TBC1D12, WIPF3, ASPNAT, CD9, ARNT2, DAP, PPM1A, GGH, PSMB6, UPK1A, PITRM1, ST3GAL6, OSGIN1, SLC25A27, WDFY2, GCNT1, LY9, MRAS, SLC7A1, RPL31, PRELID2, AGAP1, GGCT, RRM2, COTL1, PER3, KLK8, IL4I1, FASTKD3, GALNT6, CMAS, NRM, ANTXR2, SIGLEC1, NDRG4, FNIP2, SDF4, ARL8B, GDF15, CD72, ASF1B, CBX5, CD164, CMTM7, TLR1, FZD5, NAGLU, PPIB, NEIL2, LAMP2, SEPHS1, MRPS18A, GSTO1, IDH2, RORA, LYZ, CHCHD10, NPC2, RUMY1, RNF128, ATP6V0D1, CCL7, CRYBB1, NFKBIE, IGF1, SOCS4, P2RY13, TOLLIP, SEPTIN11, KNL1, BBS9, CSRNP1, ATP6V0A2, FDXR, LRP12, TMEM184B, HMGN3, PLEKHO1, GSTM5, PDCD6IP, GPRASP2, BTLA, ASPM, AFAP1L1, STX11, HMMR, GYG1, SLC7A11, KRR1, MTSS1, RAB20, ALDOC, HES1, IGFBP5, FN1, LYL1, GOLT1B, CLPTM1, CXCL1, CD99, CHAF1B, ADAMTSL2, PELI2, SELPLG, DUOXA1, EFNA5, HSPA12A, GPD1, HPSE, SLC43A3, EPHA2, HIF1A, RNF31, SAP30, CMTM6, ZMYND15, H1-0, ASXL1, MR1, ADAP1, PXDN, ATP6V0D2, GJB6, MTUS1, G6PC3, BCAR3, PRC1, NFIL3, IRF7, EEIG2, FBXO33, LIPA, MED11, FGL2, CALM2, VPS26A, ARAP2

Column: NIHMS2126964-supplement-Supple__file_7_-_Inflammation_gene_list.xlsx-Inflammatory_gene_list-Unnamed_1
Genes (690): CTXN2, CD83, SLAIN2, ANKRD29, PAQR7, CST7, ENKUR, HAPLN1, RPS3A, HMGB2, NAT8, TM7SF2, CHST8, FZD1, DOLPP1, LRRC24, ANXA4, TTC9B, HACD3, PIP4P2, CXCR3, GPRC5B, RPS12, SLMAP, MYCN, SCARA3, LY86, LCAT, IFITM1, GPD1, HHATL, SLFN12, GDF1, RFLNB, RASD2, RET, MKI67, TOM1L1, AEBP1, FAM117A, ATP13A5, BEND6, LUZP2, MBOAT2, PGRMC1, SLFN5, OSGIN2, PMM1, PPIL6, RALGDS, ITGB1, MYLIP, MSRB3, OMG, IQGAP1, BAALC, TMEM130, IRF7, RGS17, ADK, TMEM129, SLC66A3, OSTF1, ADHFE1, APLN, NGEF, NDP, CPLX1, ATP1A2, ACOT11, NAA15, DEXI, PDGFD, CTSS, CYGB, REEP1, XAF1, PLCD4, SKIL, PGM2, RECK, SH3BGRL3, LFNG, CLCN2, SMOX, LOX, RSAD2, EMP1, NHLRC1, RPS18, SPRY2, SMPDL3A, DUSP7, NHERF1, MERTK, CCK, NRCAM, CGREF1, PPP1R3D, EEF1A1, SLITRK5, TGFBI, CDC20, HNMT, SLC29A4, CRLF3, SALL1, GFAP, THBS1, RPL26L1, GPR156, CITED4, IFIT3, CTH, ISG15, ETV4, FEZ1, GRIN2C, DIPK1B, NES, VEGFA, ART3, PTPN6, PPP1R12A, CYP7B1, ABHD2, SCG3, CALM2, CMPK2, MAP3K8, GSTM5, SULF1, CDH19, TNFAIP3, CXCL14, EPDR1, SLC4A4, DIPK1C, MFN1, DHX58, SDC4, PLCB4, CLU, KY, FZD2, RHBDF2, ELOVL4, RAB9A, CROT, DHCR24, RGS7, IGFBP2, MTHFD2, RIMKLA, ARX, TIFA, ADORA2B, AMPD2, DHRS13, TKT, EGR1, KIF21B, DBP, IFI35, MATN2, PFKM, CIDEB, FZD10, FHL5, ATP9A, FHOD1, CH25H, RRAS, FGL2, GRM3, TEF, NDRG2, ITGB7, COTL1, SHISA4, SYT5, CYP51A1, RAPGEF3, PXMP2, PLPP3, MYOM3, PCYT2, ATXN2, KAZALD1, NKAIN4, ARL4D, ANGPTL4, ZFP36L2, DHRS7, HPDL, TMEM59L, SLC39A12, CXCR6, GPHN, PBX3, SLC7A10, SLC1A3, LYPD6, IFI44, CNP, HES5, RAB33A, TLCD4, NR2F1, WNT7B, AK1, ARHGDIG, NWD1, DMP1, PRC1, PFN2, RPLP1, OLIG1, ATP13A4, VIM, SEC14L2, ACSS2, CHCHD10, ISG20, ZC3HAV1, PLEKHO2, THSD7A, UCK2, CNTFR, TSC22D3, SKAP1, LDLR, FABP5, ENTPD2, EGR2, ABCB9, SQLE, SLC26A6, CROCC, PLXND1, CD9, CST3, RPS4Y2, TSPAN7, HMGCS1, SLC35E4, RAVER2, NRSN1, IL3RA, FOLH1, H6PD, TM6SF1, DNER, ATP1A1, CASP4, PAFAH1B3, GLCE, COX7A2L, SLC43A2, SPC25, PAQR8, FUT9, NGFR, FCGR2B, ABAT, NRXN1, LRRC4, REPIN1, GLI2, SPATA13, FABP3, KIF5A, ITIH3, AASS, ASPG, PIK3IP1, PPARA, THRSP, NT5DC3, ADAMTSL2, SORBS2, SCD5, CHST1, NR1D1, KIRREL2, B4GALT1, STMN3, LSP1, ALDH1L1, TMEM35A, ST8SIA5, PHGDH, RIPPLY3, DHCR7, CS, SLC15A2, CPNE8, ALDOC, RND1, C1QTNF4, ASTN1, HTRA1, DIPK1A, FOXG1, PRODH, HCST, CDC42EP5, OSMR, SEMA3B, FAM181B, PDE1B, ADGRB3, TBC1D10A, WNT7A, PLSCR1, OTUD7A, G0S2, APBB1IP, PRR5, DIO2, HCRTR1, CD24, MLF1, DDT, MGLL, YWHAH, CD3D, BIK, TREM2, TRAK2, HDHD3, ARMC3, GLI1, TNF, MNDA, MCRIP2, PTPN18, F3, CSGALNACT1, CTXN1, SYNPO2, FOXRED2, C4B, RAC2, MYO1H, ACSS1, NXPH3, OASL, GSTO1, INHBB, GDPD1, MEGF10, SPAG5, CLEC7A, RASAL2, NLGN1, PRNP, GRB10, GGT7, CXCL10, BAG1, TYROBP, CHAF1A, MVK, TRIM34, ACSL6, HIP1, SLC13A5, CDH20, OLFM1, CCL4, FAM171B, HIPK1, FBXL7, GAPDH, RAB3IL1, GSTM2, TLR2, PDK2, PRX, STAMBPL1, NUDT10, GSDMD, KCNJ16, DNAJC10, LRATD1, SLC25A29, IDI1, HMGCR, GJB6, DTX1, ENHO, TUBB2B, PLPP7, MALL, CXCL5, DUSP3, SYN2, TMEM132A, ALDH18A1, MID1IP1, SDR39U1, ARRB1, HSD17B7, RPS20, PLS3, GNG2, ALDH1L2, LGI2, KCTD12, LMO4, PHACTR3, ALKBH7, LAP3, RPS24, DBX2, ASPNAT, DUSP2, OLIG2, MRAS, AGPAT5, LIMA1, ATP2B4, FCER1G, ENTPD1, DOK7, GCNT2, TRAF4, FDPS, ALG8, GNG3, RGS1, BBC3, CTSF, NCAM1, FJX1, ARNT2, FKBP10, GRAMD1B, ARHGAP9, TMEM38B, NEURL2, SCO2, SEMA4B, TEAD2, IMPA2, AHNAK, ITGAX, AFAP1L2, PLA1A, IL1B, MAL2, PRKCSH, FEZF2, ST8SIA6, SPP1, EVI2A, TMEM229A, TMEM25, B3GLCT, SLC25A18, GSDME, FREM1, SESTD1, SLCO4A1, SOX8, H3-3B, LDB2, CACNB3, MVD, CYTH4, LMO7, CPEB3, GKN1, CCNJL, RNF182, MTHFD1, ABCC9, ASNS, HSPG2, TPD52, SLC46A1, GPR19, UBASH3B, LHX2, TSNAX, APLP1, PWWP3B, KCNN2, HAUS4, NPAS4, IL4I1, ACOT9, NSG2, PARP9, TIPARP, IFIT2, LGI1, DOK4, FBXO27, LCK, PHLPP1, USP18, RPL13A, GPT, POR, RASGEF1A, PTPN13, FADS2, SEMA4A, RPL36A, PPP1R3G, ACSBG1, PIGS, LAMC2, HCLS1, KLHL32, GCNT1, GDA, PEX11A, ST6GALNAC5, TTYH3, LCP1, CBR3, PDK4, NCF4, FADS1, CD14, DMRTA2, FAM20A, SAP30, RPS4X, FNDC4, SPHK1, KANK4, PCDH20, KYAT1, ELOVL2, VHL, GGTA1, FBLN7, CEND1, ABHD6, PLPP2, SOX9, SLC25A33, PTGS1, GPR84, USP51, GABRG1, PTGS2, CBS, AGL, GYS1, SEMA4D, INPP5D, COX6A2, AACS, CCDC102A, BCL3, CAB39, DUSP26, HPX, CORO1A, CD52, TOX, RELL1, TRNP1, RANBP3L, ACSL3, FLNC, RGS10, RPL35A, NR1I4, PLCD1, SOX1, UBIAD1, SLC25A24, CDT1, TPRKB, GLUL, CFAP45, SBK1, CKAP5, LY6H, UCHL1, RPL13, BTBD17, CDH2, RPL12, MMD2, HACD2, TGFB1, MX2, TCF15, GNG13, SLC41A1, PGP, ABCD2, TMTC4, SC5D, PI15, RASA3, OSBPL10, ESRRB, SNAI2, ELOVL6, FGFR3, CAST, SULF2, SLC19A2, GAP43, FBXL22, ID4, FBLIM1, PMEPA1, ETV5, CLIC1, CMTM3, IL18, COBLL1, ROCK1, NTN1, GAL3ST4, ICAM1, SPEF2, SLC38A3, LDHB, SMAD6, RPE65, PAWR, NAP1L1, UQCRFS1, SMPD1, CCN4, DAP, KCNC4, RAB19, ISM1, EMX2, CLIP1, BBOX1, LRRC23, CD40, CKB, DYNC1I1, RPL5, KCNJ10, PBK, NR2E1, HRH1, WSCD2, NINJ2, TIMP4, ICA1, SDF2, MCM5, GSTM1, FES, FAM174A, KCNK1, HECA, GCAT, EML1, CFAP52, PRKD1, OAS2, ACSL5, NTSR2, CCL5, LSS, SERP2, TSPAN2, HEG1, LTB, IDH1, PHF11, TLCD1, CHGB, TUBB2A, PNPLA7, LGALS3, CCL3, SLC22A17, CYRIA, OLFML3, SPAG9, PCDHB10, RDH11, CABLES1
